Paper: PMC7054457
Gene lists read by software from the paper's tables and supplementary files (Rummagene). Names were converted to human gene symbols, whatever the organism studied; row order is not kept.

Column: Table_1.xlsx-Table_S1-Unnamed_3
Caption: and more than 300,000 SNPs in the m6Avar database ( Figures 1A, B , **Table S1**)  Click here for additional data file
Genes (1170): ABCA2 ABCA7 ABCC4 ABCC5 ABCG4 ABHD12 ABITRAM ABTB2 ACADVL ACAT1 ACBD6 ACCS ACLY ACOT9 ACSL5 ADAM15 ADAM17 ADAM9 ADCK1 ADCK2 ADCY3 ADCY6 ADGRE2 ADGRG1 ADI1 ADK ADPRM AGER AGPAT1 AIF1 AIMP2 AKT1 ALDH1A1 ALDH3A2 ALKBH7 AMACR AMFR AMT ANAPC13 ANG ANGEL1 ANKLE2 ANXA1 AP3M1 AP4B1 APBB3 APOL1 APOL2 APP APPL2 ARAP2 ARAP3 ARF3 ARFGAP3 ARFIP1 ARG1 ARID1A ARNT ARSD ASGR2 ASL ASPSCR1 ATF6B ATG10 ATG16L1 ATM ATOH8 ATP13A1 ATP23 ATP5F1A ATP5F1D ATP5IF1 ATP5MC1 ATP5MK ATP6V0B ATP6V1E2 ATP8B2 ATPAF1 ATXN7L3 B3GALT4 BAG6 BAIAP3 BANF1 BBS1 BBS2 BCAS4 BCCIP BCKDK BCL2L13 BCS1L BEX2 BEX4 BICDL2 BID BIK BLM BLOC1S2 BLTP3A BLVRA BMAL1 BORCS7 BRD1 BRSK1 BRWD1 BST1 BTN2A1 BTN3A1 C11orf21 C12orf43 C19orf33 C19orf53 C2 C3AR1 C5 C7orf25 C9orf40 C9orf72 C9orf78 CA2 CABP5 CALHM2 CALML4 CAMK1D CAMK2G CAMKK2 CAPN12 CARD16 CARD9 CASP2 CASP5 CASP7 CAST CAT CAV2 CBLN3 CBR4 CBS CC2D1B CCDC15 CCDC24 CCDC32 CCDC77 CCM2 CCNI CCR1 CCR3 CCS CCSER2 CCT8 CD151 CD244 CD53 CD63 CD9 CD93 CDC14A CDC14B CDC16 CDC42 CDC42SE1 CDC42SE2 CDC5L CDK10 CDK12 CDK5R1 CDK5RAP3 CDKL1 CDKN2D CDS2 CEACAM21 CEACAM4 CELF2 CENPK CENPO CEP104 CEP63 CEPT1 CERK CERS5 CFD CGAS CHCHD7 CHFR CHPT1 CHRNB1 CHURC1 CIB1 CIC CISD1 CLCN6 CLDN15 CLEC12A CLEC12B CLEC3B CLEC4C CLEC4D CLEC4E CLEC7A CLHC1 CLIC1 CLK4 CLN6 CLPP CLSTN1 CLTCL1 CMTM1 CMTM3 CNN2 CNOT6L CNOT9 CNPY3 CNPY4 COA1 COASY COL17A1 COMMD5 COPA COPS3 COQ5 COX6B1 CPNE1 CPSF1 CPT1A CRACR2B CREB1 CRIPT CRYZ CSE1L CSNK1G1 CSNK2B CSTA CTBP1 CTDP1 CTNNAL1 CTSC CTSH CTSK CTSL CTSS CTSW CWF19L1 CXCL16 CXCL5 CXorf65 CYB5D2 CYBRD1 CYP27A1 DAAM1 DAGLB DAXX DAZAP1 DBNL DCAKD DCPS DCTN4 DDAH2 DDT DECR2 DGKQ DHRS1 DHRS7 DHRS9 DHX32 DHX38 DIP2A DIP2B DMAC2L DNA2 DNAAF1 DNAAF11 DNAJC27 DNLZ DNTTIP1 DPEP3 DPH3 DPP3 DRAM2 DTD1 DTX2 DUS2 DUT DXO DYNLT2B DYSF E2F4 ECHDC2 EEF1A1 EEF1AKMT3 EIF1AY EIF2AK1 EIF3D EIF4E2 EIF4EBP2 EIF5 EIF6 ELAPOR1 ELL ELOA ELP5 ENC1 ENTR1 EPG5 EPHB4 EPN1 ERAP2 ERCC6L2 ERICH1 ERMAP ETFA EXOSC10 EXOSC7 EXOSC9 EXT2 EZR FAAP20 FABP2 FAM117B FAM177A1 FAM216A FAM234A FAM3A FAM89A FANCD2 FANCE FASTKD3 FAXDC2 FBXL20 FBXL5 FBXO28 FCAR FCER1G FCGR2B FCN1 FCRLB FES FEZ2 FHIP2A FHL2 FHL3 FIS1 FKRP FLCN FLOT1 FOXJ2 FOXRED1 FOXRED2 FPR2 FRAT1 FRAT2 FUCA1 GAA GABBR1 GALK1 GALM GALT GAPT GASK1B GCH1 GCHFR GCOM1 GDPD3 GDPD5 GEMIN7 GGNBP2 GIGYF1 GIMAP4 GIMAP5 GIN1 GINM1 GLA GLMP GLS GLYCTK GNAI3 GNG13 GNLY GNMT GNPTG GOLGB1 GOLIM4 GPN3 GPR65 GPSM3 GPX1 GPX4 GPX7 GRN GRPEL2 GRTP1 GSDMB GSDMD GSTM1 GSTM2 GSTM3 GSTO2 GSTT1 GTF2F1 GTF2H5 GTF3A GUSB H1-0 H2AC8 H2BC5 H3-3B H3C4 H3C6 H6PD HAGHL HBZ HDHD5 HECW2 HERC4 HEXB HIF1A HIF1AN HLA-DOB HLA-DPB1 HLA-E HLA-F HMGN1 HMGN4 HNRNPAB HNRNPH1 HNRNPUL1 HOPX HOXA5 HOXB2 HP HPD HSD3B7 HSDL1 HSPA1A HSPA1B HTRA4 HVCN1 HYAL3 IER3 IER5 IFFO1 IFNAR2 IFNGR2 IFT38 IFT56 IFT74 IFT88 IGFLR1 IGHMBP2 IL11RA IL12RB1 IL15 IL16 IL25 IL4R IMMT IMP3 IMPA2 INO80 INPP5B INPP5E IP6K2 IQCB1 IRAG1 IREB2 IRF5 ISL2 ITGA7 ITGAM ITGAX ITGB2 ITIH4 ITPA JKAMP JMJD6 JPT1 KANSL2 KAT5 KCNJ15 KCNN4 KCTD20 KDELR2 KDM5D KHNYN KIAA0040 KIAA0513 KIFAP3 KL KLHDC4 KLHL27 KLHL35 KPTN KREMEN1 KREMEN2 KRT72 KRT73 KRTAP12-2 KYNU LACTB LAMP2 LAMTOR4 LARP1 LCLAT1 LCN1 LCOR LEPR LEPROT LETMD1 LGALS8 LIAS LIAT1 LIMK2 LINS1 LIPT1 LLGL1 LNPEP LNPK LPAR2 LRRC14 LRRC8C LRRC8D LRRK2 LRTOMT LRWD1 LSM7 LSS LST1 LTN1 LUC7L3 LY6G5C LYG1 LYZ MADD MAF1 MAK16 MAML3 MAN1B1 MAN2C1 MANBA MAP1LC3A MAP2K5 MAP3K11 MAP3K7CL MAP6D1 MAPK14 MAPK3 MARK3 MAST3 MASTL MAU2 MAVS MAX MBP MBTPS1 MCM3AP MCM5 MCOLN1 MCTP1 MCU ME2 MED12 MED16 MED19 MED22 MED23 MED8 MEGF9 MERTK METTL17 METTL18 METTL21A METTL23 METTL9 MFN2 MFSD6 MGST2 MICB MIF MIIP MINK1 MITD1 MIX23 MKRN2 MOB3C MORF4L2 MOSPD2 MOSPD3 MPC1 MPPE1 MPZL2 MR1 MRFAP1L1 MRI1 MRPL18 MRPL21 MRPL32 MRPL34 MRPL35 MRPL4 MRPL43 MRPS18B MRPS7 MS4A6A MTHFR MTIF2 MTIF3 MTMR3 MTO1 MTRR MUC1 MUL1 MUS81 MXRA7 MYBPC3 MYBPH N4BP2L2 NAAA NACC2 NAPSA NBN NCAPD2 NCKIPSD NCOR1 NCSTN NDEL1 NDFIP2 NDST1 NDUFA2 NDUFA6 NDUFAF5 NDUFB2 NECAB2 NECTIN2 NELFCD NELFE NEMP1 NFAT5 NFKB1 NFKBIA NIP7 NLGN3 NLRC5 NLRP2 NLRP3 NME4 NME6 NMRK1 NOA1 NOAZFP NOP53 NOSIP NQO1 NR1H2 NRAP NRBP2 NRDC NRG1 NSFL1C NSL1 NSUN4 NSUN7 NT5C3B NT5DC2 NTAQ1 NUCKS1 NUDT2 NUP210 NUP43 NUP85 NUP88 OAS1 OASL OBI1 OCEL1 OLFM1 OLFM4 OMA1 OPTN ORAI2 ORM1 ORM2 ORMDL3 OSBPL5 OSCAR OSGIN1 OSGIN2 P2RY11 P2RY12 P2RY13 P4HTM PACC1 PACSIN2 PADI2 PADI4 PAG1 PALLD PAM PAPSS1 PAQR6 PARL PARP10 PATE2 PCNT PCNX4 PCYOX1L PDCD10 PDSS1 PDZD4 PEX11G PEX6 PEX7 PF4V1 PGAP6 PGM5 PHF13 PHF20L1 PHYH PI3 PIAS1 PICK1 PIDD1 PIGF PIGP PIK3AP1 PIK3C2A PIK3CD PILRB PIM1 PIP4K2C PKD2L1 PKIA PKNOX1 PLA2G4C PLEC PLEKHF2 PLOD1 PLPPR2 PLTP PLXNA3 POGLUT1 POLR1E POLR1H POLR2J POLR2L POMC PPCS PPFIA1 PPP1CB PPP1R10 PPP1R14A PPP1R16A PPP2R3C PPP2R5A PPP4R1 PPP6R1 PPT2 PRDM4 PRKCB PRKCSH PRKCZ PRKD2 PRMT2 PRMT2IP PRMT5 PRMT6 PRORP PRR11 PRRC2A PRRT3 PSD4 PSMA2 PSMB8 PSMB9 PSME4 PSRC1 PSTPIP1 PSTPIP2 PTAFR PTGR1 PTPMT1 PTPN22 PTPRE PTTG1IP PWP1 PYGB QKI QRICH1 QSOX1 RAB11FIP4 RAB27A RAB29 RAB31 RABEP1 RAD51C RAP1GAP RAPGEFL1 RBM23 RBM43 RBM6 RBPMS2 RCN3 RDH13 RDH5 RERE RETREG1 RETREG2 RETREG3 REV1 REX1BD RFXANK RGL2 RHD RHOT1 RILPL2 RIOK1 RNASE2 RNASE3 RNASE4 RNASET2 RNF10 RNF141 RNF166 RNF167 RNF25 RPA2 RPAIN RPL36A RPL8 RPP25L RPRD2 RPS4Y2 RPS6KA2 RPUSD4 RRP12 RSPH3 RTCA RTN4 RUBCNL RUFY1 S100P S100PBP S1PR4 SACK1A SAMD15 SAR1A SBK1 SBNO2 SCAPER SCIMP SCO1 SCO2 SCP2 SCPEP1 SCYL1 SEC16A SEC23B SEC31B SELENOM SELL SEMA4D SEMA4G SEMG1 SEPTIN4 SERAC1 SERPINA1 SERPINB10 SERPINB2 SERPINB6 SERPING1 SERPINI1 SF1 SFI1 SFMBT1 SFT2D1 SFXN4 SGSH SGTA SGTB SHFL SHMT2 SIDT2 SIGLEC14 SIGLEC5 SIRAL1 SIRT1 SKAP1 SKAP2 SKIC2 SLAMF8 SLC11A1 SLC12A9 SLC15A2 SLC16A3 SLC22A4 SLC22A5 SLC23A3 SLC24A4 SLC25A16 SLC25A29 SLC26A8 SLC35B1 SLC35D3 SLC37A3 SLC39A3 SLC41A3 SLC51A SLC5A3 SLC67A1 SLC7A6 SLF1 SLK SMG7 SNAI3 SNTB2 SOAT1 SOD2 SOS1 SOX13 SP110 SPAG7 SPATA2L SPCS1 SPI1 SPNS1 SPOPL SRC SREBF1 SRGN SRI SRP14 SRP54 SRP68 SRPK1 SRSF2 SSH2 SSR1 ST3GAL1 STAB1 STARD10 STAT6 STIMATE STK16 STK17B STK38 STX2 STX6 STXBP2 SULF2 SUPT20H SUPT4H1 SURF6 SV2B SVBP SYN1 SYNJ2 SYTL2 TACSTD2 TAF12 TAF1B TAF1C TAGLN TANGO6 TAP1 TAP2 TATDN3 TCEAL4 TCP11L2 TDRD9 TEFM TEK TES TESMIN TEX30 TFAM TFCP2 TFIP11 TGIF1 THBD THBS3 THEMIS2 TIA1 TIMP1 TIMP2 TIPRL TJP2 TK2 TLE5 TM9SF2 TMBIM1 TMC4 TMC6 TMEM121B TMEM126B TMEM144 TMEM147 TMEM164 TMEM176A TMEM176B TMEM187 TMEM230 TMEM259 TMEM50A TMEM50B TMEM63B TMEM71 TMEM79 TMOD2 TMSB4Y TMT1B TMTC1 TMUB2 TNF TNFAIP6 TNFSF12 TNFSF4 TNNC2 TOGARAM2 TOM1 TOM1L2 TOMM40L TOR1AIP1 TOR1B TP53INP1 TPGS2 TPM1 TPM2 TPP2 TPRG1L TRAPPC12 TRAPPC14 TREM1 TREML4 TRIM24 TRIM27 TRIM37 TRIM39 TRIM4 TRIM69 TRIOBP TRIP4 TRMO TSC22D2 TSEN2 TSPAN31 TSPAN32 TSPAN4 TSR3 TSTD1 TTC13 TTC32 TTC38 TTC39C TTI2 TTLL1 TYROBP TYW3 U2AF1 U2AF1L4 UAP1L1 UBA52 UBA7 UBAC2 UBASH3B UBE2I UBE2O UBE2Z UBL4A UBR3 UBR7 UBTD1 UGDH UHMK1 UNC13D UPF2 UPF3A UQCC2 UQCR10 UROS USF1 USP39 USP4 USP48 UTP11 UTS2 UTY UVSSA VAMP1 VAMP2 VAMP4 VAMP8 VAPA VARS2 VASH1 VASP VKORC1L1 VNN1 VNN2 VPS18 VPS26C VPS28 VPS29 VPS52 VRK3 VWF WAC WARS1 WDR12 WDR18 WDR25 WDR55 WDR6 WDR7 WDR97 WFDC3 WLS WRAP73 WSB2 XAB2 XPR1 YBEY YEATS4 YIF1B YPEL3 YWHAG YWHAH ZBTB22 ZBTB48 ZC2HC1A ZC3H3 ZC3HAV1 ZDHHC13 ZDHHC18 ZDHHC5 ZDHHC7 ZFP14 ZFP82 ZFP90 ZFYVE19 ZMAT2 ZMYND15 ZNF177 ZNF225 ZNF266 ZNF282 ZNF296 ZNF333 ZNF354A ZNF429 ZNF430 ZNF444 ZNF493 ZNF514 ZNF559 ZNF573 ZNF585A ZNF586 ZNF589 ZNF605 ZNF613 ZNF614 ZNF626 ZNF630 ZNF641 ZNF668 ZNF75A ZNFX1 ZNHIT3 ZSCAN9 ZSWIM7 ZYG11B ZYX ZZEF1

Column: fgene-11-00007.nxml--Gene
Caption: 100 m6A-cis-eQTLs: RAD51C, LOC100129, LY6G5C, TRIM27, LOC642073, RFP, ABCC5, CLEC12A, WDR6 and CAT ( **Table 3**)  The top 10 genes with the most number of m6A-cis-eQTLs in sepsisRAD51CLOC100129668LY6G5CTRIM27LOC642073RFPABCC5CLEC12AWDR6CAT
Genes (7): ABCC5 CAT CLEC12A LY6G5C RAD51C TRIM27 WDR6
